Paper: PMC8600718
Gene lists read by software from the paper's tables and supplementary files (Rummagene). Names were converted to human gene symbols, whatever the organism studied; row order is not kept.

Column: 13104_2021_5833_MOESM3_ESM.xlsx-Table_S4-Supplemental_Table_4_-_Investigating_expression_levels_of_B_cell_signature_genes
Caption: RNA-sequencing was performed on freshly isolated, donor-matched WB, PBMC, and B cells (Additional file **3**)  Additional file 3: Table S1. TPM values across Sample Types. Table S2. Lists of differentially expressed genes between sample types. Table S3. Significantly enriched GO terms (p-value < 0.01) from upregulated DEGs in freshly isolated B cells vs PBMC and WB. Table S4. Investigating expression levels of B cell signature genes
Genes (83): GGA2, ZDHHC23, PEG10, TLE1, RNGTT, GNG7, VPREB3, SMC6, CYB561A3, CORO2B, CCDC50, SEMA4B, CD200, FCRL1, P2RX5, HVCN1, CD22, STAP1, FCGR2B, SWAP70, FCRLA, DENND5B, SNX29, USP6NL, BLK, SP140, CDCA7L, POU2AF1, MYC, BANK1, TPD52, PNOC, TIMELESS, CLEC16A, SPIB, PAX5, KMO, WDFY4, RUBCNL, PRKCE, PLPP5, FCRL2, CDK14, BCL11A, QRSL1, MEF2C, CD72, MS4A1, TNFRSF13B, CXCR5, FCER2, PALM2AKAP2, CD19, PLEKHG1, SNX22, TMED8, AFF3, COBLL1, DTX1, CD79B, NIBAN3, RALGPS2, EBF1, SIPA1L3, TCF4, MOB3B, FCHSD2, SETBP1, ARHGAP17, LARGE2, PKIG, CD24, SYNPO, HLA-DOA, CD79A, HLA-DOB, TSPAN13, SLC9A7, STRBP, BLNK, PAWR, OSBPL10, TCL1A
